Paper: PMC6340304
Gene lists read by software from the paper's tables and supplementary files (Rummagene). Names were converted to human gene symbols, whatever the organism studied; row order is not kept.

Column: Table_1.xls-Sheet1-Unnamed_1
Caption: Antibodies were used as detailed in Supplementary Table **S1**  Click here for additional data file
Genes (19): IL7R, CD40, CD274, CD4, CD19, DPP4, KLRD1, CCR7, PTPRC, IL3RA, CD8A, CD14, CD34, CD80, CLEC4C, ITGAE, CD86, CD68, THBD

Column: Table_2.xls-Sheet1-Unnamed_1
Caption: were stored in Antibody Stabilizer (Candor Biosciences). Antibodies used are shown in Supplementary Table **S2**  Click here for additional data file
Genes (24): KLRB1, CD80, PDCD1LG2, CD14, CD19, IL3RA, CD40, PTGDR2, PTPRC, IL7R, KIT, CD274, CD34, CLEC4C, CD5, THBD, CD70, KLRD1, ICOSLG, NRP1, CD4, CD86, NCAM1, ITGAE
